Source: Rummagene, which extracts columns of genes from supplementary tables. Genes are given as human symbols even where the study used another organism, and not in the table's order.

Genes (131): ABHD14B, ABTB1, ACTRT3, AFG3L2, AHSA1, ALDH7A1, ANKRD11, ANXA6, APLP1, ARRB2, ATP6V0A2, BBS2, BLTP3A, C11orf68, CDC42EP4, CDC6, CDK12, CLDN2, COQ8A, CPNE1, CTCF, CUTC, CXCL1, CXCL2, CXCL3, CXCL8, DENND2B, DHX34, DLX4, DOK4, DTX3L, E2F5, EIF1B, ELOA, ERLIN1, ETHE1, EXOSC7, EZH2, FAM120A, FBXO6, FERMT1, GALM, GAR1, GINS1, GPN1, GSPT1, H1-10, HBP1, HCFC1R1, HDAC5, HNRNPA0, HNRNPAB, HNRNPM, ID1, IL10RB, KLF6, KLHL7, KPNB1, LPCAT3, LYRM2, MAP4K2, MARS2, MAT2A, MCM4, MGAT2, MMP24OS, MRPL22, MRPL28, MRPL53, MSMO1, MTFR2, NAA80, NDUFB8, NMI, NOP14, NUP98, ODC1, OTUB2, OTUD1, PABPC4, PARVA, PATL1, PBX4, PDLIM2, PLLP, PMM2, PNO1, POLR1A, PPFIA1, PRAF2, PRSS1, PRSS2, QTRT2, RBM12, RELB, RHOF, RHOV, RPL13, RPL32, RPS6KB2, RPUSD3, RXYLT1, SCLY, SEPTIN5, SLC16A5, SLC25A6, SLC27A2, SLC35F2, STARD7, SUCLG1, SUMF2, SUOX, TBC1D14, TFDP2, TGFBRAP1, THRA, TIMCC, TMEM256, TMEM42, TNNT1, TRRAP, TXNDC5, TYMS, UBE2G2, UBXN6, VDAC1, WIPI2, XPO7, YEATS2, ZNF317, ZNF358
Column: 12964_2024_1789_MOESM5_ESM.xlsx-Table_S5-差异表达的基因-Table_S5_Differentially_expressed_genes_between_NC_group_and_sh-OTUB2_group

Paper: PMC11361113
